Paper: PMC11914497
Source: Rummagene, which extracts columns of genes from supplementary tables. Genes are given as human symbols even where the study used another organism, and not in the table's order.

Column: 41467_2025_57969_MOESM5_ESM.xlsx-Up_and_down_125MeaK_VS_125CrK-Protein_Name
Genes (748): ILF3, COMT, PPP2R1A, DNAJA1, PCMT1, NONO, RPS15, CSTA, SERBP1, TBL2, RPSA, CAND1, TOP2B, HSPB1, DBT, VAPA, HAT1, HSPA1B, IGF2BP1, RBM15, SMARCE1, EFTUD2, DDX17, SLC25A6, CCT2, RPL23A, MTHFD2, PPP2CA, COPG1, ZC3HAV1, HNRNPF, APOBEC3C, MOV10, MYL12A, NOP2, C1QBP, LMNB1, MIA3, CDC16, PRPF6, ACTL6A, MAGED2, PABPC4, FLNA, SLC25A5, CSE1L, BAG2, ETFA, ATP5F1C, RUVBL2, RPL10A, PRDX2, EIF6, TUBA1C, NOL6, ECH1, VDAC1, MRTO4, SF3B4, KPRP, P4HB, SFPQ, RPS13, CSNK1A1, NAP1L1, CLINT1, KRT18, RPS6, ZNF512, H2BC13, MCM6, RRP12, PSMD2, VDAC3, ACACB, U2AF2, ABCF2, PSMD12, TP53, TARS1, CAD, PSMD1, RPL4, RARS1, WDR36, KIF22, SF3B2, KDELR2, MCM7, TRIM25, HNRNPAB, PFKL, CTR9, BANF1, NUP107, UPF1, MRPL4, RPL32, RPL13A, TOP1, PRMT5, UMPS, MRPS5, SEC24C, H4C2, RPL7, HNRNPU, RANBP2, RPL21, RPL13, SERPINH1, SALL2, SYNCRIP, LDHA, FTSJ3, RBM28, FBL, H2AC14, NUDT21, THOC2, SND1, YWHAG, TSR1, USP9X, CNP, ATIC, DHX57, RPS20, CPSF1, DCD, ASNS, RPL15, MSH6, ATP5PO, NEFM, CAPN1, SBSN, CANX, DDX18, SKIC8, NUP160, EXOSC10, LAS1L, IRS4, TBL3, IPO7, RPL6, TUBB8, H1-10, ASCC3, TMEM33, ACACA, TRA2B, RPP30, LPCAT1, KRT16, PCCA, RPS15A, PARP1, BAZ1A, HNRNPA3, ERLIN2, IARS1, PRH2, HSD17B10, GTF3C1, NUP133, RNH1, NDUFS3, SLC25A3, MAZ, NMNAT1, TRIP13, PRPF8, RPS2, KRT5, GYS1, GSPT1, PSMC1, DDX3X, NOL9, TUFM, EIF4A3, EEF2, FIP1L1, AIMP2, SEC23A, RBM14, RPS8, WDR5, MCM2, RPL37A, CCS, TUBB2B, WDR43, HDAC1, S100A9, RPL10, SMC1A, FMR1, RPS24, RPL8, SUPT16H, DSG1, AIFM1, TUBB, RPS27A, YTHDC2, HSPA9, TRIM28, ADAR, GTF2I, SAR1A, MRPS22, SDCBP, EIF4G1, NOP56, MTDH, SAMHD1, PHB1, AIMP1, MCCC2, H3-3B, RBBP4, HNRNPK, RPL24, HNRNPH3, ATP2A2, DDX39B, SLC25A13, RPS19, MATR3, OAT, DIMT1, KHSRP, MOGS, SDHA, RPL18, YWHAZ, SNRPD3, ANXA2, RACK1, SFXN1, ESYT1, RRS1, STOML2, DDX50, RRP1B, RAVER1, MYH9, DDX20, LRPPRC, EIF5A, DHX36, HSP90AA1, LARP1, UGGT1, TLN1, PRDX1, CAMK2D, DHX15, RHOA, PRRC2C, KRT78, PYCR2, HNRNPUL1, HNRNPD, CPSF4, DDX47, RCN2, GNL3, TRAF7, GTPBP4, UBR4, WDR77, SNRPN, UTP18, CSNK2A3, AKAP8L, SMC2, UBA1, USP10, NUP98, NSUN2, SHMT2, RPA2, RBBP7, EPPK1, YLPM1, ACTR1A, TOP2A, KDELR1, NKRF, COPB1, PRPH, CBX3, CCT8, FXR2, PDCD11, CDC5L, PTBP1, EIF2S1, GFPT1, DDX5, UTP4, XRN2, SMARCC2, CIZ1, LSM12, EIF4A1, PPAN, STT3A, RPS3A, SEC13, WDR26, KRT9, BOLA2B, AQR, RAN, EIF5B, RCC2, ARID1A, RTRAF, RFC5, PTCD3, DDX1, RPS4X, HACD3, RPL12, PSPC1, EPRS1, GMPS, POR, RFC2, NIP7, SENP3, RPS3, XRCC6, MKI67, XPOT, KRT14, PSMC4, CSNK1D, POLR2A, BCAS2, HADHB, RPS16, RUVBL1, RPS9, ABCD3, NSDHL, SON, EIF3I, DDX6, QARS1, ATP5F1A, THRAP3, ALDH1B1, ZNF281, NUP153, DIDO1, RPS23, H1-2, MRM3, SQSTM1, NDUFA5, LYAR, NCBP1, LDHB, ALYREF, MAP1B, EDC4, SEC61A1, DNAJA3, RPS5, PSMC5, HADHA, KRT1, ENO1, RPL27, PLEC, NPM1, ATXN2, MRPS18B, STT3B, VAT1, CYC1, PPA1, HNRNPH1, NIPSNAP1, MYBBP1A, GTF3C2, ZNF326, PELP1, CCT4, MAGOH, GAN, RAB14, PFKP, SLC16A1, CAPRIN1, DHX9, USP7, DDX52, MACROH2A1, FLG, MYL6, PA2G4, RPL11, PTRH2, CCT3, KPNB1, CPSF2, PRKRA, HSPA8, LBR, WDR33, EIF2S3B, LRRC59, CMAS, GSTM3, PFKM, XPO5, BLVRA, CTPS1, PHGDH, ZNF579, SNRPD2, UTP3, SMARCA5, SMARCA4, NOP58, SSRP1, EDC3, CCT6A, CCT5, KPNA6, EIF3A, SMC3, RANBP1, HSPA4L, CFL1, MDC1, AFG3L2, SRCAP, SNRPD1, MSH2, RPS26, PAICS, DKC1, UQCRC2, ACLY, CKAP5, HEATR1, TRMT1L, EEF1E1, HNRNPL, TOMM40, VDAC2, GNL3L, EMC1, CHERP, KMT2D, H2BC26, RTCB, SSB, EEF1A1, RFC4, SMARCD2, SRP14, RPL17, EIF3H, YBX1, DHX40, JUP, KRT8, MICOS13, PRPF19, PELO, CCDC47, ATAD3B, FUS, MRPS27, IMP4, RPLP0, MRPS9, TUBB4B, WDR75, ABCE1, NAT10, DDX39A, EIF3D, PRKDC, GALK1, FLG2, RPL14, RSL1D1, ILF2, HSPD1, MMS19, PCBP2, SLC25A1, RPL26, CSTF3, PABPC1, RPL30, SMARCD1, EEF1A2, PSMD3, HNRNPC, NUBP2, HNRNPA0, AGK, MCM3, CCT7, SRP72, ATAD3A, AHSA1, RPL27A, COPA, PGK1, TAGLN2, AP3D1, CKB, CALR, SF3B3, GANAB, KRT6C, YBX3, TEX10, DPM1, GID8, PRPS1, IQGAP1, COPB2, IPO4, ARF4, H3C15, ATXN2L, SRP68, STAU1, RPS17, MYH10, IMPDH2, RPS11, ANAPC1, EWSR1, FXR1, PC, ELAVL1, HSPH1, SRSF10, SAP18, GART, ABCF1, HP1BP3, RPL19, FASN, RPF2, HSPA5, TUBA1A, NUP155, CNTNAP1, DSP, SMARCC1, FUBP3, ZC3H11A, PRPF40A, CBS, VIM, NUCLEOLIN, SMARCB1, KRT77, RNF2, PCBP1, EIF3E, SLC3A2, RPN1, PSMD14, HSP90AB1, ATP5PB, NUFIP2, DCP1A, ARL8B, PCCB, NUP93, PHB2, KHDRBS1, GARS1, FARSA, RPL23, EIF3C, RBMX, GAPDH, MRPL10, DYNLL1, NPEPPS, ARF1, ASS1, H2AZ2, HNRNPR, IGF2BP3, HSD17B12, GEMIN2, PPP1CA, MAPK3, TMPO, KRT2, LUC7L3, MGST3, RPLP1, U2AF1, TARDBP, TCP1, BAZ1B, UGDH, CYB5R3, WDR3, COPG2, ARHGEF2, TUBB4A, TXN, SLC25A10, NTPCR, ATP1A1, DDX41, AARS1, XPO1, SURF4, KPNA4, RPL22, U2SURP, HSP90B1, PABPN1, SACK1H, PEF1, ARL1, RPL18A, RPL38, HNRNPA1, MTCH2, MTHFD1, NOLC1, SNRNP40, KIF7, RPS14, SMC4, GTPBP1, RPL7A, PFN2, PBRM1, DARS1, PRRC2A, HRNR, SEC16A, TUBB6, DDX21, ZNF638, DHX30, NCAPH, ATP5F1B, RPS12, GRWD1, MCM4, HNRNPH2, ACTG1, RPL31, RAP1A, SEC24B, RPS25, MCCC1, RPS7, RAP2C, HNRNPM, REPIN1, GCN1, PRDX6, SNRPE, KIF5B, COPE, NOC3L, ANAPC5, RAB1B, ALDH18A1, PSMD7, HYOU1, XRCC5, PGAM1, RBM39, SF3B1, PSMC6, SLC25A11, RAB9A, CDC23, MARS1, VARS1, BRIX1, TUBB3, PKM, EEF1G, FAF2, NEFL, TUBA1B, RPS10, HUWE1, CACYBP, ACIN1, RPLP2, RPN2, CKAP4, HNRNPUL2, CHD4, CLTC, CLPB, G3BP1, HNRNPA2B1, SNRNP200, GEMIN4, RPL3, EIF2A, DDOST, CPSF6, PDHB, EIF3F, NUP205, TNPO1, NUP214, TOMM22, IMMT, POLRMT, CDC73, NCAPD2, TTLL12, PTPN23, PSMC3, GPI, EIF3B, RBM25, UTP15, ZBTB9, LARS1, PRC1, KPNA2, MYO1C, DNAJA2, G3BP2, MRPL44, DYNC1H1
